Paper: PMC9875448
Gene lists read by software from the paper's tables and supplementary files (Rummagene). Names were converted to human gene symbols, whatever the organism studied; row order is not kept.

Column: 12888_2022_Article_4514.nxml--Gene
Caption: genotype distribution and minor allele frequencies (MAF) of each SNP are listed in Table **3**  Genotype distribution of SNPs in all groupsLEPRSCN2ASCN1AUGT1A9GSK3BHLA-BABCB1NAT2CYP2C19CYP2C9ANKK1SH2B1INSR
Genes (13): ABCB1 ANKK1 CYP2C19 CYP2C9 GSK3B HLA-B INSR LEPR NAT2 SCN1A SCN2A SH2B1 UGT1A9
